Paper: PMC6352710 (part 4 of 14)
Source: Rummagene, which extracts columns of genes from supplementary tables. Genes are given as human symbols even where the study used another organism, and not in the table's order.

Column: mmc8.xlsx-Data_S7_Curated_geneset_list-Unnamed_15
Genes (731): IDUA, CYP2A6, MAP2K1, ADH1A, XRCC4, RPA3, PTGIR, POLR3E, HLA-DMB, MYH10, AKT1, ADCY9, MAN2A2, SKIL, UBE2O, CPT1A, TBCB, TEAD1, ABCG5, POU2F1, LZTS1, GNG4, ST8SIA5, HMGCR, INS, CHRNA2, ATP6V1G3, H2AZ1, GNB3, RHOG, HLA-DMA, PPP2R3B, ETFA, EREG, CTSL, IL7R, FUT8, OR5P3, RASGRF1, KCNH5, VAV3, RAD23B, PRKACB, ALG12, PLA2G2E, SNW1, IL2RB, PRKAA1, DCTN3, GPI, MVK, TACR1, RFC5, VWF, PTPRC, NPAS2, HIF1A, WRAP53, JAK1, TGFB3, MAPK3, TAT, CASR, UNC93B1, CD3D, SMURF2, FOXO3, FEN1, MAP3K4, VAV2, FYN, INPP5K, IHH, INPP5B, CCL5, NCF4, AP3S1, PLCG1, MNAT1, IL5RA, ADCY5, CFLAR, ACADM, RAD50, THBD, PTPN7, MKNK1, GPC5, PRCP, MARS2, ST6GALNAC3, ID2, FAR2, NCSTN, GABARAPL2, PFDN4, CD14, RGS17, PPP2R1B, SLIT2, PTPN6, PLA2G12A, AKR1D1, SYT1, FZD1, HES1, SREBF1, ITGB3, IL4R, PRKAR1B, PIGU, FGFR2, UBE2C, RAP1A, GNAL, UBE2D2, GGT1, PRKACA, MCM3, GNG5, DNM2, SLC32A1, IL2RA, GABRA3, POLD2, IKBKB, SPACA3, AATF, DCTN2, GNG7, HLA-DQA1, NCBP1, PDE9A, PLXND1, SMC1B, GOT1, CPSF1, EXOSC5, DGKZ, CASP3, MOCS3, CD247, CCR5, SDHB, PAPSS1, GSTZ1, CHRM5, NUP107, AP1S1, C7, GNB2, H2AC19, SCD, CHMP3, PLA2G5, SLC30A8, TUBA3C, HS3ST1, GC, EIF3E, SLC2A6, CS, COL1A1, SEMA5A, STAT6, B3GAT2, FGF4, LDHC, ADCY3, PLAU, RANBP2, DEFB105A, PSMA4, CDKN1A, LEF1, PSMA7, KLKB1, UTRN, ADH1B, GNG10, PPP3CC, PRELP, GCK, CD3G, MAGOH, DTX4, NGFR, CCT3, NUP62, NEIL1, CARM1, SMAD5, CNOT11, UGT1A9, ACTN3, RHOA, SDHA, BIRC2, SPTAN1, PAK1, BLK, ADGRE1, PHGDH, SLC2A11, MGAT4B, IL11, ILK, CYP2C9, SERPINB5, IFNA4, MAP3K14, C4BPB, RXRB, AKR1B1, STX3, NRCAM, PPP2R5A, PSMB1, PIM2, ARSA, BIRC3, CREB1, ARHGEF12, ABCD2, ARFGEF2, PSMA5, PPP2R5B, ADH1C, LDHB, LMNB1, INPPL1, MERTK, CRK, LCAT, SLC6A2, IL10, RPS6KB1, SERPINC1, STAT5A, L1CAM, JAK2, GRIN2C, PABPC1, NELFCD, NAGLU, CAMK2D, ORC2, COL4A6, CDK6, UGDH, EIF4G1, MCM2, SRA1, TLR4, RAC1, DEFB118, CBL, TNFSF11, SEC61A1, SYNE1, COMP, GNGT1, FGF20, POLR2K, DOLK, CACNA1B, APH1B, PSMA8, PTK2B, IRAK1, GFPT1, GNG13, CA14, MARCKS, GALT, MYL12B, BRCA2, SLC17A8, CDK5, SLC30A3, NGEF, DIAPH1, CDK5R1, C3, PTPRN2, VAMP2, PLA2G2D, FGF2, FAS, NR1H3, NR3C1, GABRR1, AGK, ACP2, GNG3, PFKFB2, CXCL8, PRKAR2A, IFNA14, ANAPC11, MAN2A1, PRKAG1, PFKL, POMC, CDC45, LGMN, ADRB3, ATP1B1, GTF2H3, TPH2, CAB39L, EXOSC1, SCARB1, SMPD2, PDP2, PCSK1, HADH, MET, BRAF, ARHGAP4, STK11, TMEM115, TREM2, POLR2L, ITGA2B, CSTF3, H3-3A, RPA2, KCNJ2, MEN1, F7, SNU13, PDPK1, ZNF267, RIGI, IRS2, B4GALT5, PRKAA2, GABRA6, DPYD, IL4, ATR, POLD1, ATP6V0B, COX5B, ADH4, RAD1, GNAI2, MAPK1, GTF2H4, MAPRE1, TLN1, ARPC3, UTS2, KIF2C, RBCK1, UAP1, PRKCE, JUNB, RPA1, DCLRE1C, DVL2, ARHGEF15, P4HB, CHST7, EXOC2, VAC14, PTH2, SLC39A8, TXNL4A, CAMK2A, IFNB1, OR51D1, SLC34A2, RFC3, B4GALT4, SEC13, DUSP7, PDE2A, CXCL13, PPP2CA, ATF3, POLR2B, PPP2R5D, HSPB2, BMPR2, HSD17B4, B2M, APIP, ADSL, TRIB3, GEMIN5, GPC3, ATP2A2, CPSF2, UCKL1, E2F1, UROS, ITGB2, POLR2J2, SOCS3, TXN, PIGX, PMM1, TP53, CDK4, AFMID, TNNC2, POLR2F, NCK2, PSMB2, EIF4E, NMRK1, ORC3, RARS2, ERCC2, NAGK, RIPK1, SPCS2, GRIA4, IDH3G, M6PR, CREBBP, SF3A3, PLCB1, CAPNS2, TAB2, CDC6, PMEPA1, FGF17, PRKACG, IFNA17, FGFR1, MYOD1, PHLPP1, MTA1, STAT2, TRAF2, LDHA, H2AX, CYP3A4, EIF4A1, ABCB11, CD4, PTEN, MAPK8, CREB3L1, PGF, FABP4, NME2, FGF1, PLA2G10, ARF1, HSPA1A, LARS2, HARS1, MT-CO2, RHOV, CGB8, ARHGEF6, YES1, KCNJ1, ALOX15B, DHFR, NFATC3, IGF1R, CXADR, TNFAIP3, SYNJ2, AP2B1, EGFR, BCAT2, CX3CR1, HLA-G, STAT5B, WASL, GSTM1, CLDN18, ELK1, MCM7, CISH, COL5A2, KIDINS220, DIS3, NUMA1, EIF4A2, MAP2K2, CCR2, MYH6, RBPJ, SHC1, RRAS2, ITGAX, TAF11, SLC27A6, CHRNA4, CACNG6, FGF5, RPS13, FGF9, ALDH18A1, SLC44A2, ATP1A4, POLR3B, SCN5A, SLC35A2, MAP3K7, RAB3A, KLHDC3, FOXA3, KPNA1, TIMM23B, DEFB112, EIF2S3, CCL13, CREB3, PSME3, HADHA, COL6A3, GPC4, PLCB4, ATP6V1E1, LUM, ROBO1, POLR2A, GH2, ERBB2, PSMA6, B3GNT6, UGP2, CDK1, ITGA9, GK, ENPP7, ELOVL4, NEUROD1, PANK2, CDC25B, PRKAR1A, CLNS1A, CEP43, STAT1, CLP1, FER, CDK2, GNG11, MTR, ENOPH1, HEXA, PITX2, NEU3, TIMP3, CCND1, CEL, AGRN, IFNAR1, MAN2B2, PLA2G6, PIGQ, MMP10, GNAS, SULT1E1, SEC11C, ACER2, NFYA, FZD7, IL22, CENPP, MAPK11, NME6, ESRRA, KCNIP3, ATP5PO, ATM, KLC3, ADCY6, CHKB, RAC2, FOS, LIN54, ENPEP, TRPC3, TRA, HK3, KCNA6, PACS1, PABPN1, DDO, TECR, PTK2, PIK3CA, SLC4A4, SEC31A, C4B, NUP210, GJA4, MGST1, SEC11A, CDKN2C, IFNA1, SIPA1, CDH18, GNAI1, HCK, GFPT2, PFN2, AGPAT1, AMPD3, KIF11, HAPLN4, CHUK, CYC1, AP2M1, CGA, NFKBIB, RASGRP2, ACD, DDIT3, ECSIT, FOXO1, GTF2H2, DUSP6, MCEE, HLA-C, PSMA3, PAPPA, GTF2F2, ETFDH, LIG1, PSMB3, RBKS, NME4, DLL4, DSG1, FN1, CAMKK2, TRAF6, AMPH, NANS, TPO, P2RY13, PPP2R5E, STX16, MUC13, AGXT2, MAP2K4, ISL1, METTL2B, SLC44A3, SEC61A2, POLR2H, GSK3A, FGB, SAA1, CDC26, KITLG, ATP6V0A4, KCNJ4, ABL1, PTPN1, SLC25A42, LIMK1, GRB2, RAF1, RPS27A, ERCC5, CYP8B1, POLA1, SYK, RBX1, AKAP9, PIK3CG, SLC38A4, E2F4, PSMA2, CD44, ATP6V0C, SNAPIN, ADCY7, NFKBIA, UPP1, S100B, RBL1, TRB, FBXO4, STK3, CTPS2, FGF23, IL15, TBL1XR1, MYD88, TREH, PLA2G4A, AGMAT, GRM1, KIR2DL3, CSNK1D, KDSR, NOS3, ACOX2, IL1RN, AXIN1, FGA, YWHAB, SQSTM1, PSMB4, UBA1, PDE1A, APOC2, AGO1, GJB7, TGFBR3, RPL36, DBNL, HK1, CD274, ELOC, GCNT4, NFKB1, IL5, ERCC3, HLA-B, SLC18A1, RFNG, ANAPC1, SLC16A8, FOXH1, HDAC2, IKBKE, HGS, USH1C

Column: mmc8.xlsx-Data_S7_Curated_geneset_list-Unnamed_16
Genes (698): KLF4, LDHA, CTSS, MGAT4A, SLC6A3, PSMB3, PSENEN, LPIN3, HYI, TRPC6, GRIN2D, ADRA2A, COL6A1, CDK4, HS3ST2, CYP2S1, SLC2A1, MCEE, SUMO1, POLR2A, MNAT1, FGFR4, ADCY3, CPSF1, ANAPC7, ETNK1, POLR2I, HEXA, FARSB, NUP43, FGB, MUC3B, TNNC1, MAPK13, GPR119, CREB3L1, GTF2H4, CAP1, NCKAP1, RANBP2, GRB2, CCR10, AKT1, PSMB2, HAPLN1, ARRB1, CD247, DEFB113, TK1, PELI3, SMAD3, IFNG, RAF1, IKBKB, SOCS1, PRKCQ, SUPT16H, DOCK2, IFNB1, E2F3, TGFB2, CCL27, SEL1L, GPD1, SPHK1, GALNT11, YAP1, NME6, FGF18, PLA2G4B, GNAI3, ARHGAP1, NCBP1, CXCR6, PDPK1, COL4A1, FGD3, C4A, WNT9B, SUCLG1, POLR3B, MYH1, AP4E1, ATP6V0B, ERCC6, HES1, ACVR1B, JAK3, ERBB3, TP53BP1, POLD1, FOS, MMP9, PPP2R5D, IDH3A, SETMAR, CHRNA6, DHDH, ARHGEF18, PRKACB, CXCR2, NUP35, CXCL8, MYH9, ADCY6, RELA, GRIP1, LCK, EIF4A2, TBXA2R, H2BC5, COL5A1, THEM4, PSMA1, SLC34A3, ARSB, IL9, COL9A1, SLCO1B1, GPC1, IDI1, TRAF2, CDKN1A, KIFC1, PLCB2, GTF2H1, CSF3, NKX2-2, PIGV, UBE2D3, APOC3, CDK1, ADRB3, TUSC3, GLUD1, ATP1B3, IRS1, PLA2G2A, INS, PPP2CA, IAPP, GNE, IBSP, HNF4A, NTRK1, IRF8, PRKCE, NCOA3, NCOA6, OXA1L, B4GALT7, VAV1, MAGOH, HNRNPA0, MYOG, CEP250, KCNA7, ETFB, PTK2B, TP53, DDX11, CREBBP, NSDHL, CNOT6, TRA, SDHB, YWHAB, ACSL6, SYT1, SLC44A5, SENP2, GNGT2, ADA, HEXB, ABCG8, RARS1, SLC39A7, HCCS, CHST6, POLD4, RRN3, CALM1, RPA3, ATP1A2, CCN2, CFLAR, CAMK2B, GNB3, GPC5, PLA2G3, PSMA7, CCR2, ECT2, TUBB2A, GSN, PSMB1, NDUFS7, UXS1, ACSM1, GNGT1, MDM2, DRD1, MGST3, FCGR2B, MLST8, TRAF3, PPP3CB, MAP2K1, PRKCH, POLR2L, RASGRF2, SAR1B, CACNG7, NFYB, NT5C1A, SPC24, MLH1, TEAD4, TGFBR1, SCLY, POLR2B, MRI1, ITGA1, GABBR2, JMJD7-PLA2G4B, NRP1, PTPN6, TUBGCP5, PRIM1, STAT5A, ATP6V1D, TUBA4A, JAK1, EPN1, UQCRQ, RPA2, SYNE2, FES, PIP4K2B, MGLL, PRKAA2, B4GALT3, STX11, TAS2R5, IKBKG, RXRG, DDC, FADD, CHRNA3, TRIM9, FTH1, CTBP1, SF3B2, FZD1, TSHB, PLG, PIK3C2A, PPP2R5C, RAB27A, ZWINT, GNB1, ATR, CCL4, POLR2K, PSMA4, GJC2, SCP2, IGF1, EDC4, GNG3, CREB1, LDHD, SMO, BRCA2, PAPOLA, ADCY1, OR8I2, S1PR1, PFKM, FGF10, PSMB4, IL1RAP, H3-3B, ACTN2, LPCAT2, FASLG, B3GALT6, PSMA6, HS3ST3B1, HPSE2, TAF12, CERS6, DHFR, ANAPC2, ELOVL6, PPP2R5B, ECHS1, GCNT2, ATP1B1, MAPKAPK3, NUP188, NFATC1, PPP2CB, LIMK1, CLTB, ARHGEF12, PXN, GGT7, VARS2, SEC31A, CXCL13, ADCYAP1, WASF2, HACD1, TIMM8A, LMNA, CSK, UGGT1, PIWIL1, KCNJ5, NUP62, HDAC1, PHLPP1, UGDH, TLN1, BGN, ATP2A2, RBL1, OSBP, LY96, IL10RA, DCX, TBL1X, ORC5, PLA2G10, STAT2, PIGM, DHODH, TAB2, ATF2, SLC18A2, IFNA1, RPA1, GNG2, CDKN2C, CXCR3, CRK, CYP7B1, UBA52, CDKN2D, HADHB, NFX1, VPS37C, PLA2G5, CYP39A1, GSTM4, TPR, ALDH7A1, RIPK1, BCAT1, TRADD, IFNA16, SAA1, ORC1, PSMB5, PTK2, MT-CO1, SMURF1, MSN, SEMA3E, UBE2M, ALDOA, CCL11, BDKRB2, HSD3B7, PRKACA, RPS2, ATP6V1C1, SERPINE1, ATP6V1G3, POLR3E, AKAP13, ELK1, EXOSC5, H2AZ1, KCNMB4, CLASP1, SLC25A24, PATJ, SF3B6, DUSP7, CYP2C18, CHSY1, GNG7, CYC1, ARHGEF16, NKX2-5, SCN7A, MYL9, HNRNPD, SERP1, RPRM, NME9, SRC, SLC6A15, MTMR1, F10, TIMM17A, IL2RA, SLIT2, MTOR, TGFBR3, C7, LDLR, MAP3K14, IFNA5, AP2S1, HSD11B1, KCNJ3, UGT2B4, PDE1B, CYP3A7, MCM3, PMM2, PRKAR1A, SPO11, SLC7A11, GNG4, IKZF3, GC, ABCB10, PSMA5, FGA, HSD3B1, EIF4A1, ZFP36L1, HLA-DMA, CLDN22, PIK3CG, ERCC3, MAPK3, TLR3, NFKB1, CDC25C, GP1BA, PCNA, ADCY5, CD3E, ACTN1, PFDN5, EIF4G1, OR2J2, GNPTAB, TRRAP, NOS2, MMP11, APH1A, MDH1, ADH5, GHR, HYAL2, ICOS, CASP1, DEFB106A, MAP2K2, FGG, ITGA11, INPPL1, TGFA, KCNG2, PSMA3, QPRT, ABCD3, EIF4E, KIRREL3, XRN2, STK4, E2F5, HLA-A, ST6GALNAC3, GPT2, MYH11, ATF4, PPP2R5E, HK1, MAPK1, DIABLO, DGKD, FZD2, PGAP1, NUP88, PIK3C3, CDC40, TERF1, MYH8, SEC61B, NFKBIA, IL4, UPB1, IL2RG, EDC3, RFC4, STAT5B, CALM3, GRIP2, STRADA, MBOAT2, JUN, AP2A1, FGF6, LEP, MCM4, CASP2, DFFA, C9, ABCB11, MYLK, IRAK2, HSP90AB1, PAK1, ABCG1, CYP3A5, UCP1, PIK3R1, TAB3, BRAF, NRAS, PAK2, IL11, POLR3D, ENAH, CPA3, ST3GAL1, SOS1, PLCG1, NR4A1, PTGDR2, LIN7A, GMPR, PDE2A, AGTR1, GJA5, FGF5, HSP90AA1, GNG13, G6PC2, SLC30A5, NOS3, POLR2G, PPP3CC, MED19, PRKCA, CCNA1, CSNK1E, GRIN2B, TM7SF2, CLTA, HLA-DQA2, MYL2, C1QBP, IRAK1, TSC1, ICOSLG, MAP2K4, FGFR3, RBL2, GTF2H3, BCO1, RHOA, WNT9A, H4C15, VCAN, CTNNA1, HLA-C, BUB1B, TRAT1, TGFB1, UGT2B11, TKFC, ACP5, ALDH3B1, SHC1, MYC, NCSTN, SLC17A5, GNAI1, NRBP1, SDC1, ORC4, CHAT, XRCC5, SQSTM1, GNG5, ITGA2B, UST, RRM1, PRKAR1B, BRF2, P2RY12, TIAM2, COX4I1, VAMP2, BCAR1, ITK, AGPAT2, B4GALT1, STX7, POLA2, ITGB3BP, SLC5A7, SNRPB, MIF, GNG11, ATIC, ERCC2, AP3M1, ITGA5, GTF2B, POLD2, BHMT, ZFPM1, PSME4, CCR3, B2M, EIF3K, RPS6KB1, MAP3K8, GALNT13, TNFRSF10A, HSPG2, SPRY3, MYD88, UPF2, RAD51, GBA3, GABRR2, ADCY8, COL1A2, ADCY9, BCKDHA, RPL35A, POLE2, DSG2, RXRB, MGAT1, RAD23B, PPP2R1A, IFNAR2, MAPK9, ME1, PIK3CA, RPA4, PRKACG, LMNB2, DMGDH, ADD1, GABRB1, IL2, IARS1, EXOSC7, FGF2, ADH4, SLC29A2, PLA2G4C, CPT1B, INPP5E, CHRNA5, ITGAM, GNG10, SLC35A3, FOXO3, JAK2, GFPT1, CDKN1B, ALOX15, ITPR3, ADCY7, AFMID, GOT2, DPYS, RAC2, PLK1, SLC6A14, POLR2C, HLA-B, SPR, H2AC8, FGF3, VWF, ATP1B2, EIF4EBP1, RAD50, ARSI, OGDH, NMNAT3, ELOB, GABRA4, CSAD

Column: mmc8.xlsx-Data_S7_Curated_geneset_list-Unnamed_17
Genes (672): DCP2, GJD2, PTPN6, CLTB, PTK2, UGDH, MYH10, KCNJ4, NEO1, SP100, FAM153A, ITGB1, NAGK, MAP3K1, PPP2R3B, THEM4, CCNE1, ANAPC11, MYO6, ELOVL7, GRB2, PPP3R1, EXOSC2, GNA13, SLC16A1, UBE2Q2, IRS1, A2M, GNG13, ST3GAL3, NRG1, LIPC, TUBB4A, PSMB2, ETFDH, F9, ITGA1, CTTN, TGFBR1, NKX6-1, AGO3, CD3G, GRID2, SLC44A4, CHST14, GNG5, RPS6KA1, GMPPB, FGFR2, ACMSD, CPSF3, CALM1, QPRT, GGT5, PARN, TSC2, GADD45A, SERPING1, PLA2G2F, MAN1C1, CH25H, TK2, PDE6B, ACACA, GNG3, FEN1, ITGA4, GH1, CCL8, ABCA6, ATP1B3, RPS27A, HSPA1B, CCR6, TPR, GLRA1, MAP2K2, STK11, SLC35B4, SLC6A19, ALDH7A1, IL2, CLP1, ABCA2, CDKN1B, GANAB, POLR2A, POLR2J, H2BC1, HAGHL, EXOC4, HSP90AA1, SMAD4, CD247, HSD17B2, IFNB1, ALDH5A1, TLR4, UGT2A1, CCND1, DCTN3, SH3GL2, FZD8, GLCE, RGMA, SEMA6D, CREB1, DYRK1B, HLA-DRB1, APP, STS, TOMM40, UGT2B11, POLR3H, MAF, DNM1, POLR1D, ORC5, ARHGAP6, GRM1, GP1BB, SPCS2, PSMA5, PRKACG, ATP6V1H, NUP62, EGR3, CDC40, DPM3, GTF2H2, RYR2, ATP1B2, EXOSC6, ADCY7, CAP2, ZBP1, MAS1, CTSG, SF3B3, SDHC, YWHAZ, TRADD, C1QA, LDHB, ATP6V1E1, WNT10A, CYP2D6, UBTF, IFNG, PER1, BAAT, IFI27, NUP54, AHCYL1, RBPJ, KAT2A, SMAD7, SLC5A1, IFIH1, TP73, NSDHL, CYB5R3, RXRA, ALDOA, DOCK1, IFNA17, CLDN16, KNG1, NFYA, GXYLT1, STX10, B4GALT2, RAC2, SLC25A10, CHUK, ITGA9, MAPK7, LDHD, ADCY8, SLC1A1, KIF22, CBL, STUB1, ANAPC4, HSD3B2, GPX1, GOT2, COL4A2, DDO, SP3, H2BC5, EIF2B1, MAPK9, CREB3, PIGL, PIK3R1, GNG11, MCM5, ERCC3, EIF4A2, DYNLL1, TRAF2, APCS, CFLAR, RPA3, FTL, GNGT2, STX16, SNRPD3, PRF1, ADI1, ADRA2B, SNAPIN, CD34, NCAN, B3GAT3, CXCR4, MAN2A2, MOCS1, DLG1, RAF1, SOD1, SGO2, PRKCI, GPAT4, TNFAIP3, HDAC1, ELK1, TGFA, ATP2A3, LIG1, PLA2G4B, HS3ST2, OGDH, EXOC7, ALDH9A1, CD36, GALNT1, PDGFA, MMP13, IL4, RIPK1, MYO18A, GNB1, POLR2B, PPP2CA, MT-CYB, EDEM2, RFC5, FZD4, MAPK3, LPGAT1, PCNA, PFKP, IKBKG, TBL1XR1, KARS1, AP4S1, IRAK4, LCK, HLA-F, GNAI2, PSTPIP1, NME4, PXN, SERPINE1, CTPS2, PTGDR2, PMF1, FOXO1, MSH6, GSTM5, PIK3C2B, NKX2-2, GP1BA, P2RY14, SH3KBP1, POLR3B, TPH1, ATM, SLC6A6, SHC4, TEK, COL2A1, ACTB, WASF3, DIABLO, BRIP1, BRAF, NFKB1, AXIN1, PLCD3, MTOR, GPT2, ERBB4, NFKBIA, ORC2, MAP2K4, PIK3R2, GPC2, SYNE1, JMJD7-PLA2G4B, PIK3CG, SMAD2, NRG3, ITGB3, ACO2, GLS, RPTOR, SIRPB1, CTNNB1, MYL6, HRAS, PIGT, NGEF, ALDH3B2, GSTO1, CRKL, MAPK11, MTMR2, COL9A2, VCAN, NDUFS7, YES1, NCBP1, DEFB107A, FGFR1, ADH1C, NUP88, STAT1, CBX3, SDC2, GNG10, PPIL2, PARP4, MAX, ARHGEF25, NUDT21, FOS, POLD2, PRKAR2A, USF3, DEFB114, OMD, POLR3D, AKT1, PLD1, BCAN, PSEN1, PFKFB1, FGF21, GTF2H4, TUBA1A, PSMA1, TET3, RPS6KB2, DBI, PPP2R1A, PRKAA1, CAMK2D, TUBA3C, TPM1, RPSA, OR2D3, MAP2K1, GRIK1, DLAT, COL6A2, ELOVL3, BCKDHB, AATF, PEDS1-UBE2V1, CTF1, HEXA, CD40LG, SMAD5, JUN, ADCY5, PTPRB, FGF17, AGPS, HMGCL, CYP1A1, SCN8A, ACTN1, NCOA2, FCGR1A, PDPK1, ST3GAL2, CHST13, HK2, PSMB3, PSMA2, PPP2CB, FGF4, XPO1, POLD3, SOS1, PICK1, MYC, PSMB6, MAPK1, POLR2L, H2BC3, MYL2, PLA2G12A, ARHGEF15, PDE3A, MT-ATP6, MAPK14, KDELR2, YWHAB, SERPINC1, CPT2, BAD, NELFCD, MAP3K14, IL22RA1, CDK7, NADSYN1, AKT2, PAPPA2, GNAS, HSD17B7, RB1, TPTE2, IMPG1, CDC42, TAB2, HADHA, CXCR6, DGKE, NRBF2, PHLPP1, PSMA6, CCT5, SPCS3, MAP2K6, MVB12B, VHL, ARHGEF16, STAT5A, CACNG7, BCAT2, PRKACB, PGLYRP2, S100A12, PAFAH2, RIPK2, ETS2, IRAK2, PIP5K1C, SHMT2, WWP1, TERF2, SLC11A1, PLAT, POLR3E, TBP, ZFP36, ATP6AP1, RAP1A, HLA-C, MYH14, SLC44A1, DRD2, FZD3, CGA, DTYMK, NLK, PLCB3, CXCL8, GPI, GNB5, CHP2, FH, PSMB1, POLR2H, BAX, UBE2D1, POLR2C, PRKCQ, NCF2, GNGT1, ALDOB, PSME4, KCNJ6, PPP2R5D, MYH11, GSK3A, ACOX2, PSMA4, POLD4, DSG3, PSMB4, ABR, CNOT3, MTHFR, NEDD1, AGPAT3, KCNA10, PAK6, GATA4, ITGB3BP, ACAA1, SDC1, CALM3, HRH3, SLCO2B1, AGO2, CASP3, ARIH1, TAF5L, FGF20, MCM4, ADCYAP1R1, RPA4, SEC11A, TEAD3, CHRFAM7A, MAPK10, GNB2, COL5A2, GCNT1, GALNT13, RAC3, HSD3B1, EIF4E, FGF6, LMNB2, MAP3K8, KIFC3, ABCC11, GUSB, PSMA7, JAK2, MGAT2, B3GNT3, PPP2R5C, ADCY9, LMNB1, B2M, H2AC7, ARPC5, ABL1, APOE, FGF7, H1-0, RHOA, LCP2, RAC1, ACVR2A, PIP5K1B, PAX6, GNG4, WNT9A, RPS3, ATP1A4, OR8I2, IL6, EIF4B, XCR1, NPM1, RICTOR, TOLLIP, ROBO2, PLD4, RNPS1, UGT2B7, RBX1, IFNA21, PLA2G4A, GABRB2, NUP43, AP2A2, NCOA6, TPMT, CCR5, CLTA, CYP2A13, CD4, RPL37A, POLR2D, TDG, MOV10, SLC35B2, CA9, GCG, ADH6, SYK, PAK2, SGSH, PABPC1, HEY1, SGPL1, GABRA5, PRIM2, RRM2, JAK1, IFNA6, CHRNA4, TAB3, SLC7A10, TJP1, PGF, NMU, PSMB5, MASP2, ADCY4, FCGR3A, HLA-DPA1, NOS1, TNNI1, PPP3CB, HLA-B, RPA2, LEF1, NQO1, EGF, GALC, TUBA1C, NOCT, ADH7, CALM2, DCTN1, HLA-A, EVL, GNAO1, LRP8, EIF2S2, ATP5MF, ST6GAL1, INS, BANF1, SPTLC1, APBB1IP, GLA, DYRK1A, IL3, POLR3GL, LY96, EIF4A1, MDM2, ARSH, TAP1, GNG12, PRKAB1, PLCG1, HADHB, SH2B2, MDH2, CDC6, FANCA, FBXO17, HK3, RDH10, GJA8, NCOR2, ATP6V1G2, GSTA3, CHRNA7, GNG7, RBL2, ALDOC, INPP4A, AARS2, PPM1D, CCL13, SLC22A2, CCR4, ADCY1, ACER3

Column: mmc8.xlsx-Data_S7_Curated_geneset_list-Unnamed_18
Genes (648): CLDN16, POLR2D, HLA-DPA1, FUT8, IFNGR1, RPS6KA2, RPA1, CHRM1, ACLY, CD276, EXOSC3, CA1, ATP1B1, BAK1, PEDS1-UBE2V1, ARPC4, BMF, VPS37A, PSMA7, TNNI2, GRIK2, GP1BB, RPS6KB1, ATP6V0B, IFNA1, HUS1, PGAM1, POLR2I, PCYT1B, IL17RB, FTH1, STAT5B, MAP2K4, SLC6A7, MAPKAP1, POLR2E, RXRG, FBXW11, NRAS, CYP4A11, FGF22, CUL2, EEA1, PAX6, ADCY9, NFYB, GSTM1, ADH7, HLA-DRA, PLCG1, PIP4K2A, CYP2E1, POLD1, GNG5, CCNE1, GNG11, PPARA, ACOX2, TAB3, MYLK, NT5C, HLA-G, GUSB, SMURF2, PLA2G6, NUP133, DFFA, FYN, SRR, P2RY1, MAGOH, PRKAR1A, CAP1, INS, ATP1B3, GNAT3, HRH3, SLCO4C1, SLC1A4, VAMP2, KYAT1, MME, MNAT1, DBT, KCNB1, PHLPP1, ATP1B2, LAMP2, EIF4E3, IL5, XRCC6, PRKD1, PLBD1, PRKACA, FBXW2, PSMB6, PTGIR, FMOD, P2RX1, UROC1, GCG, NUP88, PMPCA, SF3A3, STIM1, ITGA5, SHTN1, GNB3, MAPK12, ITGB2, B3GAT3, IRAK2, SOS1, TUBB1, IL4I1, FGG, YWHAZ, LYN, PRKAB2, PSMA6, AKR1B10, PSMA2, CENPI, NCOR1, EIF4E, CAMK4, ORC4, APC, HNRNPUL1, SDC2, COX8C, HLA-DPB1, DPM2, HSD17B3, GALNT15, NMRK2, GPAT2, DOK2, EDC4, PIGB, NUP37, PRKCQ, HMGB1, CLDN4, PSMA5, RNASEH1, ZNF211, MYL12A, PLA2G2A, CDK1, ADH1A, CACNA1A, BCR, NAMPT, SNRPE, DNAJC5, NTN3, ADCY6, UGT2B10, H1-2, BCAN, OR2D2, UAP1L1, PPP2R5D, PSMB5, TAB1, CXCR1, MCM6, STUB1, IL3RA, H3-3A, IFNG, NAT1, SLC25A19, ARSA, CARD8, HSD3B2, PAQR7, ALDOB, THEM4, UGP2, RAC1, FGB, FADD, PRKCG, GNB1, SRSF9, IKBKG, H2AX, SSB, SUN2, SLC30A1, FHL2, CACNG8, TSG101, RPS15, MCM5, HDGF, POLR2A, SMAD3, POLR3E, IDH2, GNA13, CHAD, COMP, CHRNA5, ELOVL3, SUMF2, GNG10, RAF1, YWHAB, BSG, PPP3CC, TBL1XR1, GANC, HSD11B1, CALM2, GSTP1, STX11, ARHGAP4, BAX, CDC25A, GLRA2, AWAT2, PSMB4, MAP3K7, POLR2L, CNOT2, PPP2CA, ABCC2, B4GALT6, HADHA, MAN2A1, CCL7, ITGAV, ANAPC5, ROCK1, NSF, XRCC4, RALA, ADH4, NME1-NME2, PIK3R2, CYP3A43, RICTOR, PAK5, GRK2, JAK3, SOCS6, LPA, HLA-C, FGD2, ADCYAP1, GTF2H3, RHOA, HLA-B, TRAF1, FBXL3, RSF1, AIM2, MYOD1, TAF13, FGF7, FGFR4, NUP54, GABRA6, LMNB2, GNG2, NELFB, TYMS, PTPN6, NFKB1, SIRT1, GNA11, ABCA4, TGFBR3, CYCS, NCBP2, COL4A6, ITGB3BP, UBE2C, SERPINE1, SPDYC, HLA-DRB3, MAPK13, AKT2, MYH15, LCK, CSPG4, FBN1, GYG1, CCR5, POLR1A, ARSL, TAP2, CD40, HLA-DMB, IL10RB, GNB2, MAPK11, ST3GAL3, PSEN2, RPS6KA1, UBE2D1, GNG13, CLTC, ATF2, TARS1, BRAF, ATP6V1H, NCOA3, DGKD, SGO1, IKBKB, TIMM44, ADCY8, C1QB, GNGT2, POLR2B, ADSS1, PLXNB1, NEFL, NANS, CRK, PLD2, EREG, ZMYM2, PDGFRA, FOXO3, MAPK3, RAP1B, UBE2D3, LEF1, STAT3, IFI35, DVL1, MEF2A, TIAM2, GNB5, PIKFYVE, OGN, MAPT, AOC3, ERBB2, IL2, MYL1, PIGK, ABL1, PAK1, BEX3, PIK3CA, ITGA3, HEXB, OPLAH, PRKACG, TGFB3, FOXO4, STEAP3, SLCO1B1, CDO1, IFNA7, ACTN2, GALNT2, NHP2, SPCS1, PPP2R1A, PLXNA1, DEFB115, DOCK2, POU2F1, PC, TAB2, RPS3A, PPP2R5E, PIK3R3, CEBPB, MYL6B, UBE2E1, PKLR, VAMP7, DYNC1H1, MAPK1, MMP14, MADD, MAX, EIF2S3, CLDN20, KIF15, LILRB2, ANAPC7, ARFGEF1, FGF8, JAK1, AKT1, TREH, ADCY1, GAK, IFNA21, FLCN, PTK2B, BTC, KCNJ5, PTK2, CYP26A1, PSMF1, TRPC7, ACOX1, SDC4, ACVR2B, DDB2, GNG4, CD40LG, PCF11, PPP3CA, PSMA3, ONECUT1, SYNJ1, POLA1, UBE2J2, POLR1E, MSMO1, DEGS2, MGAT3, EIF4B, EPS15L1, MDC1, PPARG, SLC6A18, FOS, UCHL1, ADRA2A, CDK19, RAD51, MCM2, SLC1A6, PGAP1, GFPT1, TLN1, MAP3K1, PIK3R1, RB1, POLR1B, SOAT2, RAPGEF1, FIG4, BCL2, PCSK1, CAB39L, MT-CYB, TUBGCP5, GJB1, H3Y1, CTSD, PRKG1, TNRC6A, HEY2, STAT5A, ALDH9A1, PARP3, TFPI, ADAM17, SLC35H1, CSGALNACT2, S100B, ALG13, EIF4A2, MAPK10, MOCS2, CHUK, PIP4K2B, FAM153A, DEFB108B, UBA52, ST3GAL1, AGER, KHSRP, POLR1C, COL6A1, SDHD, DPAGT1, GAB1, GABRB3, AK3, GCGR, GNG7, AGO4, PSMB2, POLR2K, SLC25A20, BID, CYP2B6, GNE, ATR, FANCC, FGFR3, STX8, DLD, PLA2G2E, GJA9, GPAT4, VWF, CYP4A22, H2BC3, TPP1, NEU3, SLC2A13, ALG8, MAPK9, SLC6A5, HLA-E, TDG, MDH2, ATP6V1A, SLC16A8, RIPK2, ATG5, E2F1, EIF2S1, CTNND1, MAP2K1, TUBB4B, TGFBR2, B3GALT6, GNAT1, CREB1, DRD3, HS6ST1, NPFFR2, KLB, RBL1, C8A, PEX3, CUL1, IL12B, NR1H3, SLC36A2, KCNJ9, CD247, ECSIT, PSMB3, KLRK1, H2AC19, PIK3C2G, IFNA6, UQCRQ, TRAF2, GALNT8, IMPG2, ACSS1, PTGS2, LTB4R, POLR2C, PPP1R1B, EIF2B5, PSMA8, PPP2R1B, ITGA4, PARD3, YARS1, ARHGAP5, GRSF1, H2AC8, JAK2, SOD1, FGF5, PARVG, RIPK1, YWHAH, MBD4, DSP, GP5, PDE3B, COL6A3, GNGT1, RAD50, CALM3, ALDH3A2, HELZ2, AP1S2, NR4A1, CNDP2, UQCRHL, AGRN, CXCL8, MAP3K14, LCAT, SF3B2, TGFB1, RPA4, CXCR3, FERMT2, COL9A3, GRIN2C, GNAI3, FBXW5, EIF4G1, RPA3, MKNK1, B3GAT1, B3GALT5, WNT4, AP1B1, FCER1G, TPM2, CSNK1D, CREBBP, PRKAR2B, MYC, DLG3, BUB1B, MCCC2, PRIM1, SHMT2, PSMB7, ARPC2, CD19, NFX1, GOT2, SCP2, PNPT1, MAP2K3, HSPA8, PLA2G2F, DBH, IL7R, PTPRJ, ABCB11, U2AF2, CR1, COL3A1, POLR3D, NME1, MYH11, SLC23A2, TFDP1, MAPKAPK2, FOXO1, HSPG2, TACR2, BAD, PSMB1, HES5, GGT7, PPIA, TUBB2A, RAB5B, SPIRE2, DUT

Column: mmc8.xlsx-Data_S7_Curated_geneset_list-Unnamed_19
Genes (639): POLE, RIPK1, RALB, H4C16, XRCC5, ACTN3, SOD2, STX10, ATF2, PSMA4, PMVK, SYK, PDPK1, SMPD4, HPRT1, PIK3CG, CSNK1G3, MCF2, RRH, FXN, OR2D3, RAPGEF2, SGMS1, DGKK, ABCA12, GNG12, NFATC2, GSTA5, GZMB, NUP133, PACS1, PLA2G5, VARS1, GTF2F1, MIB1, NDST4, KIF9, TBP, TRAF6, FTL, RBX1, FERMT2, RAB5A, MED1, ATP6V1G2, MYL7, UCK2, PDHX, BRCA1, ACIN1, ULK1, GNG5, SC5D, VAMP7, NUP85, MTOR, GSK3A, GNG10, TRIM33, SLC1A7, HLA-B, JAK3, SLC35B3, TRIM24, MAP3K1, MMP2, AGRN, VAV1, PDGFRB, UGP2, PPP1R12A, CALHM1, TXN, HS3ST3A1, DNM2, PCK1, TAB2, GNAT2, CES5A, DLST, TP53, FBXW11, KCNJ6, SLC30A2, ARSB, ARPC5, MIS18A, TGFBR1, CCL11, SPHK2, PSMB1, NARS1, SDC4, UGT2B11, PSMB4, PIGY, HDAC2, FXYD2, DCN, PSMB6, POLR3D, BLNK, HSD17B12, CHRDL1, MED13L, HLA-DMA, PCYT1A, CCR6, ACOX3, PRKAR1B, IFNA8, CREBBP, ADCY9, POLR2D, ARRB2, BAX, KIT, ADCY4, MAN2C1, MAPK11, ABCG1, CAVIN1, RDX, H3C13, FOXO3, SYCP2, WASL, CADM1, OCLN, GTF2IRD1, ITGB1, RNASEH2C, PDGFD, H6PD, SLC1A5, GJB2, AMY1A, ADH7, ITGAV, CPS1, POLA2, APH1A, NCOA2, ALDH3A2, AGPAT4, HLA-DRB5, OGDH, RBL1, POLD4, FCER2, KCNJ10, MUCL1, TG, LPCAT1, PALS1, PLCG1, CPSF2, GLS, BAD, GABRG2, COL6A2, NRG3, SHC4, HLA-DQA1, FGF20, TAF1C, PROKR1, XYLT1, KCNC1, NUP107, HADHA, CDON, RPA2, CDC40, GNG3, EZR, SMUG1, NT5C, PLA2G10, NAGLU, IL13, B4GALT5, SEC11C, GNPNAT1, RPS27A, XRCC1, F8, CTBS, SQOR, MDM4, MAPKAPK2, PLA2G4E, SLC5A8, GALNT2, FGF8, ABL1, GYG2, POLR2F, CHRM2, ATP6AP1, RPS4X, FBXL3, FAM153A, HLA-A, HSD17B1, EP300, PECAM1, SULT1C4, UBE2D1, GNAI1, PSMA7, BCL2L1, AKT3, LPIN2, U2AF2, MCM10, POLR2L, PHLPP1, SLC27A1, PTK2, MTHFD1, ICOS, INSM1, MMP15, LCT, PI4K2B, GHRH, INPPL1, BACE2, HMGB1, UBTF, NEDD4L, FGD1, CAB39L, HLA-DMB, CPEB1, FCER1A, GP5, PTPN1, DOCK3, SPTA1, EIF4G2, H2AC7, MAD2L1, H1-3, CH25H, PRELP, PARN, MAP3K14, ZNF234, SNAI1, B3GNT4, ANAPC10, AVPR2, RB1, CSK, GADD45A, GABRB1, RHOA, PROKR2, PGAM2, HELZ2, AKT2, GTF2H4, SLC45A3, CCL3L3, ECHS1, SLC6A9, RPS6KA1, RPS6KA3, CBL, PKLR, BBOX1, ATM, CYP2C19, CALM3, MCM2, NOD2, PIGO, ETV3, RUFY1, CSNK1E, MCM3, DPP4, CYP21A2, ITGA2B, CLDN3, IQGAP1, BID, GPX7, RAC1, FGA, GNB5, LSM5, PRKAR1A, CD4, LDHB, POT1, MT-CO3, INS, CER1, HNF4A, C1QC, ABO, PSMB3, CHUK, ACOT1, RND1, KLB, PLA2G2F, MAPK1, RAD51C, DYNC1I2, AATF, ACY3, CACNG6, JMJD7-PLA2G4B, GNG13, PIK3CB, KAT2A, PDE6A, ORC5, PLK1, TUBB6, GALNT3, E2F1, PRKG2, STRADA, PPP3R1, NFKBIA, TUBA1A, CFH, NAPRT, ST3GAL2, DPYS, PLA2G4A, NCAN, NR3C1, PIK3CA, PIK3C3, FTMT, ROCK1, TGIF2, NUDT21, GJB4, NARS2, KCNE1, HSD11B1, GEMIN4, GLRB, YWHAB, DNM1, AKT1, FCSK, ACSL6, MAP2K2, POLD2, INSR, SLC41A1, EXOSC1, ADCYAP1R1, USP9X, FGF23, SLC26A9, ATP1B3, NCOA3, FBXW7, CDH1, GPC3, GALNT14, SOS1, GNAS, H3-3B, NEUROD1, LPL, CXXC1, GP9, NOS3, RPL37, UBA52, GNB4, UGT2B7, GPR35, PLA2G2E, SAA1, NOTCH2, GPLD1, PIK3R1, HLA-DRB1, TUBA1B, ADH6, MT-CO1, LILRB2, POLR2E, XRN1, UBE2E1, AP2B1, LDLR, STX1B, FGF6, TRPC3, CXCR4, CYP7A1, HDAC6, FLT1, CABIN1, APP, CDC14A, WNT2B, LCP2, PPP3CA, SRGAP1, CFLAR, MBOAT1, TECR, PKN1, PIK3R3, AP2M1, ANGPT1, MAPK3, AICDA, COL17A1, LRR1, KERA, TCP1, MGAT4C, PRKAG1, PLA2G6, TBK1, CARS2, IFNB1, MAPK7, PRKAG2, GNGT2, PRKACB, CDC42, CREB1, POLR3H, ARSF, AGPAT5, PCNA, DEFB116, FGF9, CHRNA7, PPP2R5E, TGFBR2, YWHAH, GTF2A1, ATP6V1B1, MAP3K3, PSMB5, IFNG, TNNI3, MCOLN1, NCBP1, MT-CYB, RBPJ, NANP, ANAPC5, SLC7A10, GGT5, ENAH, NUP35, IDH1, PSMB8, DMD, MAPK10, GJA10, CRKL, FOS, H3C15, EIF4A2, PRKCA, DRD5, AP1M1, XYLB, PCCB, H3-4, IL12B, SLC30A5, MAN1B1, GRK2, RPA3, POLR3GL, PSMA3, GYS1, MCM7, IL2, POLD3, SLC12A7, CPSF3, LY96, RXRB, TGFB1, DDC, LIG1, POLR2K, MDM2, CPE, DPM1, NOS2, NME1-NME2, ARPC4, POLR2J3, NUP205, SPC24, HNRNPA0, ORC3, RASGRF1, SMAD4, E2F2, NME5, TRIM9, CFTR, STAT5A, SNRPF, MYL2, NRG4, IRAK1, GNGT1, H2AZ1, GRB2, COL4A1, FANCF, ADH5, CCL7, MYL6, MYC, ACER1, RPSA, DFFB, APIP, PDGFRA, ERN1, PRKCD, CXCL1, AHCTF1, PFDN6, CAMK2A, MAP2K1, TRIB3, GNAL, NRAS, CXCL8, SOD3, CHRNB2, IFIT1, HSPB1, MGST1, NCOA1, IL12RB1, C7, CDC6, TPM2, EIF4G1, GRIK3, MEF2C, MCM6, COL7A1, OR52W1, GLUL, ALG1, IL4, GNG11, PSMB2, PSMD11, PSAT1, IFIT2, VEGFD, NFKB1, PLA2G12A, IL5, SRC, GNG7, UGT2B17, FPGT, SKP2, TPM3, MT-ATP8, ZNF473, MYLK, MGAT5, PSMB7, POLR2B, GNG2, PARP2, THEM4, ABCC11, SLC10A1, COMT, PPP2R1B, RAC3, PIP5K1A, PRIM2, AHSP, CALR, IMPA1, BRF2, DYNLL2, DEFB110, SLC15A3, TYMP, EIF4E, CCNA2, MAP3K7, POLR2C, CD40, PPP2R5D, NDUFS7, ARHGEF16, PSMA8, UBA7, YWHAE, POLR2J, UBE4A, NEDD1, CNTN1, MAPK9, PSMA6, HS6ST3, F12, TRB, NECAP1, ORAI1, FZD6, SNAP47, IL1B, ICOSLG, CYP2F1, CYCS, GIP, B3GAT2, RFNG, RPS6KA5, FANCD2, IL10, GNB3, H4C9, FGFR2

Column: mmc8.xlsx-Data_S7_Curated_geneset_list-Unnamed_20
Genes (614): SLC30A3, ADAMTSL5, BEX3, NCF4, TGDS, TUBA1C, PCK2, PSMB2, SLC25A6, MEFV, CTTN, GABRB2, CDH1, POLB, MAP2K6, CHST1, DEFB119, FGF22, HLA-F, PAK1, NFKBIA, GALNT8, POLD4, GNG12, B3GAT1, ADCY7, COL8A1, HIBCH, MED4, PDPK1, NUP107, MPV17L, MMRN1, CHPF, SHH, DCTN1, PHLPP1, ABR, RICTOR, EIF4EBP1, ABCC6, NFATC2, PHAX, B2M, AKT1, MAP2K1, SLC2A2, KLC3, ST8SIA3, SEC23A, AFMID, AKT2, ADH6, PMM1, CSGALNACT1, MRE11, RPA2, TLR7, IL2RA, F11R, GSTA4, GRB2, PSMA1, RANBP2, MGAT4C, RAB5A, IL12B, TNNT1, NANP, COX5B, ITGA3, PIP5K1B, MAPK3, E2F2, UTS2, SMAD7, VAV2, GNB4, PPP2CA, LAPTM5, ADH5, ETFA, ADCY1, DVL1, MTHFR, NUP42, NEIL1, CDK1, HLA-DPB1, FBXO17, ARPC1B, CHRM3, SRC, GALK2, MYL3, LMNA, CYP1A1, INS, DPYD, JAK1, AGT, TAF9, PPM1A, PLA2G10, DUSP3, SLC16A3, TP53, KCNJ12, IL5RA, POLR3B, CACNA1A, PTPN6, SLC38A2, PSMB5, PIK3CB, NCAN, COL4A5, CHRNA1, POLR1B, AASS, CCT3, PHOSPHO1, ADCY9, RAPGEF3, MTOR, SMAP2, EIF4E, EDNRA, H2AX, POLE2, SEC22B, IFNA7, IRF1, DOLPP1, KIF13A, SNRPG, SGMS1, CANX, CFB, CCL11, CASP6, KLC2, RASA1, EPOR, TRPC6, STAT5A, NFAT5, HSPA1A, PLA2G4A, LSM4, CHMP4B, IMPA2, AMT, PDGFRB, NTRK1, GTF2A2, ATP6V1B2, SLC39A6, TF, GNG8, MAP3K14, IRAK4, ELAVL1, ACVR2A, SLC6A11, KCNC2, GNGT2, PSMA5, HRAS, BRCA2, LY96, TAS2R3, MMP16, RAD50, SULT1B1, PLA2G12B, FGB, GAK, SLC6A1, POLR2D, PIK3CA, ACYP2, MAPK10, MAP2K2, NMS, APP, RPS4Y1, PIGL, THEM4, RPS6KA2, HLA-B, NSL1, GPC1, UGT2B10, BAD, IRAK2, TPM4, MGST2, FOXO4, CDC25A, OR4K13, ACSL5, MAT2B, CCNA1, POLA2, SAMM50, RAC1, TINF2, ORC1, NUP50, WASL, SLC30A7, FBXL5, PLD1, GJB1, RAD1, NRG2, CADM3, PI4K2A, TGFBR1, RAC2, APRT, PDX1, CLP1, HLA-DQA2, UMPS, NRG1, MAN1B1, STAT5B, NUP210, MYH1, HAS3, CXCL2, DGKH, PTK2, GNAZ, CMAS, TAAR6, DNM2, NUP214, HCK, AKR1B1, ACADVL, PSMB7, AKT3, PSMB3, CENPI, NFKB1, RPS6KA1, ALDH9A1, PIK3R4, GNG11, H3C14, CYP2A13, YARS2, PSMA7, FCGR1A, CPSF2, VTN, KRAS, RLN3, PLXNB1, PRIM1, CADM2, RRH, FANCE, TRA, CYP2J2, PDGFA, COL17A1, IL9, RPTOR, MYD88, UQCRHL, PRKAR1A, IKBKB, H1-4, FURIN, KCNJ8, ADRB2, PLA2G12A, CNOT12, CSF2, ARPC5, B3GAT2, YES1, SNAP25, POLR2C, CARD9, COL6A3, TLN1, FGFR4, TPM1, SPCS3, WNT11, CD4, VAV1, P4HA1, GNG7, ACO2, B3GNT6, H3C15, CDK6, AP1G1, GNAO1, MT-CO2, ITGB1, RPSA, TEAD2, GRK2, POLR2E, ZNF266, ACOT7, TNFRSF10B, TXNL4A, GTF2H1, UGT2B4, GMNN, ASAH1, METTL2B, CREB3, APOA1, MBD4, NDC80, ATR, LIPC, STRADA, VIPR2, PGLYRP1, GAB2, COL5A1, RBPJ, ATP6V0E1, MMP1, MCM2, PLXNA2, HSP90AA1, SNAPC1, FGF9, UBA52, GTF2A1, ST3GAL3, ARPC4, MNAT1, NFX1, CYP7B1, SGSH, ARHGAP35, SNW1, CRB3, GNGT1, MYC, CDC23, H2BC5, POLR2K, FUT8, FGF7, AP2M1, NCK1, KLKB1, PIGU, WARS1, CLDN4, HSD17B3, HMGB1, PDE11A, ITGB3, NOS3, KHK, VPS37D, BCL2, GANAB, PSMB4, HLA-DMB, CLDN7, POLR2G, MCM4, POLR2F, UBE2D2, WWOX, PLA2G6, BGN, CYP2C8, TXNRD1, AK1, PSMA4, BTK, GRIK4, STK26, POLD1, PARN, IL18R1, ATP5PD, SLCO1C1, ROCK1, CCL8, NDST2, CCNB1, NUP43, PDE5A, EDN1, RPA3, CLDN5, CHST13, ANAPC10, ADAR, GNG4, RXRG, GSK3A, SGO2, BTC, DFFB, GP9, IL1B, CASP3, GSTO1, TUBB, MAPK11, GRIN2D, VASP, SH3GL2, PIK3R1, STX8, GYS2, PLA2G5, HEMK1, NCOR1, EIF4B, DDX6, RPL38, PSMB9, PGK1, CCR7, GNG13, UBE2D1, POLD3, CXCR4, MCM7, FAR1, EXOSC3, BHMT, POLE, RET, AP2S1, ST3GAL1, CD14, GLP1R, TRIM25, POLR3GL, PTK2B, CCND2, ANGPT2, PLA2G1B, DEFB112, CHRNB3, IFNA10, DGCR8, PRKCG, SPCS2, POLR1C, MTTP, HK3, PSMB1, RB1, C1S, ALDH6A1, SEMA4D, PRKCB, COL4A6, JAK2, EP300, ITGA7, SLC26A3, HDAC7, PCF11, AVP, RAP1A, CYP2C9, PRKAR2A, TUBB4A, PIK3CG, COL4A4, FZD9, UBE2E1, HEXA, HLA-DMA, PCNA, B4GALT3, CAV1, GAD1, OR56A4, RXRA, NOD2, IL2, TXNDC5, FBXO27, ARHGAP26, CENPQ, GNG10, MAPK9, GJB3, B4GALT1, H2AC19, PLCG1, FYN, EBP, AGPAT3, RRAS, TAF1B, STS, PSMB6, IFIT1, MAP3K5, SMAD2, ATP5PO, PRKACG, HS3ST6, GBA1, CFL1, MAPK1, ITGB5, ENDOG, ADCY8, JUN, TBXAS1, H4C9, ACO1, SLC3A1, FBXO43, ENOPH1, THRB, FCGR3B, NMNAT3, GOT1, BAX, GYPA, ATP2A1, UGT1A9, HEYL, TNPO1, HSD17B1, MAPK14, ADCY4, CSNK1D, NOTCH3, POLR1A, CCR9, BRCA1, COL1A1, GNA12, IL1R1, FLT3, FOS, DTYMK, PELI3, ATF2, AMY1B, GABRG3, PSMA8, SPTAN1, CRK, CCN2, NFATC1, E2F3, GHRHR, ME1, NUP133, GPAA1, PSME4, PDE6G, NGF, RALGDS, SUPT4H1, RFC2, EXOSC9, FGF10, FGF18, RHOA, ATF1, CGA, SLC44A3, SLC10A2, YWHAB, BLOC1S6, CAMK2B, PRKACB, SLC5A4, GDNF, HIF1A, LUM, HTR3A, SLC26A7, ATP1A4, HDAC3, HLA-DRA, RPS27A, TUBB1, NCOA1, COL4A2, PFKP, MCM3, GNG3, NARS2, ID4, NELFB, FZD7, EXTL3, PRKAR1B, RASGRF2, NME3, PSMB8, TRAF2, HNF4G, GTF2F2
